Source: Rummagene, which extracts columns of genes from supplementary tables. Genes are given as human symbols even where the study used another organism, and not in the table's order.

Genes (6): KISS1 KISS1R LIN28B MKRN3 PLCB1 TAC3
Column: children-10-00450.nxml--Gene
Caption: been linked to CPP, in an either triggering or protective manner, are shown in **Table 1**  SNPs found to have statistically significant triggering correlations with CPP 1KISS1KISS1RPLCB1MKRN3FSHβLIN28BTAC3

Paper: PMC10047240
